Paper: PMC3031113
Gene lists read by software from the paper's tables and supplementary files (Rummagene). Names were converted to human gene symbols, whatever the organism studied; row order is not kept.

Column: v1.xml-Table_2-Gene
Genes (9): TPM1, TNNI3, TTN, ACTC1, TNNT2, MYOZ2, MYH7, MYBPC3, MYH6
